Paper: PMC11077072
Source: Rummagene, which extracts columns of genes from supplementary tables. Genes are given as human symbols even where the study used another organism, and not in the table's order.

Column: gkae152_supplemental_file.pdf-26-crRNA_specific_to_Target-B
Genes (11): C2, C3, C4A, C5, C6, C7, C9, CD80, NDUFA2, PLEKHM1, RNPC3
